Paper: PMC8026735
Source: Rummagene, which extracts columns of genes from supplementary tables. Genes are given as human symbols even where the study used another organism, and not in the table's order.

Column: v1.xml-Table_2-Nearestgene
Genes (15): ACCSL ADSS1 APBA2 ASPG BCL3 CRACDL CSK DEUP1 EGFR GJA5 IRF1 MUCL3 SH3PXD2B STAT3 TCEANC2

Column: v1.xml-Table_3-Gene
Genes (18): ACSS1 BLOC1S6 CCDC125 CDK19 ERLEC1 ERLIN1 FARS2 FOCAD KATNAL2 NME6 PIGF PKHD1L1 PRKCH SEC22A SLC27A2 SMIM14 TBL2 TYW2
